Paper: PMC11895613
Source: Rummagene, which extracts columns of genes from supplementary tables. Genes are given as human symbols even where the study used another organism, and not in the table's order.

Column: KJM2-40-231.nxml-TABLE_1-Name
Genes (8): ZMAT1, LEPR, GCNT4, CHKA, GOLGA8A, CHRDL1, CD36, GAPDH
